Paper: PMC7086424
Source: Rummagene, which extracts columns of genes from supplementary tables. Genes are given as human symbols even where the study used another organism, and not in the table's order.

Column: BMRI2020-3659451.nxml--Gene_symbol
Caption: for both TWIST1 and TWIST2 (P > 0.05; unpaired t test; Figure 6 and **Table 3**)  Real-time qRT-PCR results of HYAL1 and eight transcription factorsHYAL1KHDRBS1TBX3RUNX1T1DACH1TRIM24TWIST2TWIST1SMARCA4
Genes (9): SMARCA4, TWIST1, TBX3, RUNX1T1, TRIM24, TWIST2, DACH1, KHDRBS1, HYAL1

Column: 3659451.f1.xlsx-Different_Gene-Gene_Symbol; 3659451.f2.xlsx-Sheet1-Differently_altered_genes_FDR_0_05
Caption: Table S1: gene expression data of differentially expressed genes for lentiviral-induced HYAL1 overexpressed HFL-1 and controls  Click here for additional data file
Genes (1599): CLIP1, TBXAS1, PPARA, EIF5A2, NR2F2, EXT2, SPRED1, MLPH, TENM4, DDX23, AQP11, OLFML2B, EGLN2, SLC26A6, NOMO1, PICALM, DUSP1, HSPA4, ZFAND5, KLF5, BIRC3, EIF4A2, HCFC1R1, DHCR24, PCSK5, SLC7A11, FAM50A, INPP5A, SLC44A1, EFEMP1, WSB1, CNN1, TGM2, PSPC1, LGR4, ACTL6A, HEMK2, SIL1, KLHL13, PLA2G15, AOX1, YIPF6, NABP1, CRMP1, MTMR10, SCD, MCM4, PLAU, KIT, DIPK1A, SLFN11, PHC1, PTPN12, FOXO3, PKP4, YRDC, PSMA2, PHGDH, WWTR1, CRIM1, HSPE1-MOB4, HACD2, NFAT5, HS3ST3B1, AGA, FKBP14, DDX17, IGFBP4, PHB2, LATS2, NONO, C12orf75, QKI, HCFC1, IL7R, ADM, TM2D1, TCF12, STAT6, CCPG1, TPR, MMP14, ADAR, P2RX5, CSNK1A1, NUPR1, FARP1, ETHE1, EML2, HLA-B, EZH2, MAP3K20, GLT8D2, SKAP2, LDOC1, ALCAM, F8A1, ACO2, NDUFB9, AARS1, TPRKB, SULF1, MPZL1, MRGPRF, NR2F6, GLIPR1, PEX1, OXTR, ANXA3, RCN1, XBP1, HERC4, MAFF, SMAD5, TMSB15B, SEMA3C, CCDC24, SNX3, SLC25A26, F8A2, FBXO4, ARAF, GPNMB, SNRPA1, STIP1, TM4SF1, PRKCB, PDXDC1, UBE2F, DAB2, B3GNT2, SRRM3, COLGALT2, MEX3D, SEL1L3, SEC22B, NR4A2, PTBP3, LSAMP, ADCY6, NRBF2, CLMP, ITGA3, LRPAP1, PLOD2, FSTL1, GREM1, ST13, NMRK1, FAM180A, MGLL, PPP3R1, PDE4A, IARS1, F8A3, COMTD1, BTN3A3, COL3A1, NR4A1, RALGDS, SP140L, INF2, CD151, FOXO3B, MEGF9, ACBD6, USP19, MDK, GASK1B, STOM, DDIT3, IGIP, APEX1, PDIA4, HSP90B1, SOX11, ETNK1, MAGED4, ZNF652, TNFRSF10C, CD302, CRY1, GPR180, PEF1, CPLX2, ESYT1, MAP4K4, VEGFA, D2HGDH, OGFRL1, TRIM23, ARL9, KYNU, TPST1, IL12A, PRKAG1, TGOLN2, ACADSB, WNT5A, KRTAP1-5, LOXL2, TTC3, MARCHF5, FSTL3, RNF170, UVSSA, ADIPOR1, STS, MYOCD, PVR, ZC2HC1A, CCND2, VMA22, DNAJC25, NALCN, LGALS3, RBMX, GALM, CNOT10, COL15A1, IST1, HGF, H4C3, TEAD2, SLITRK1, H3C4, SLC12A4, DDX39A, STC2, RAET1G, IL6, PTBP2, STXBP6, TSPAN4, NIPAL2, METTL2B, BACE1, MAP4, TLE4, ZBED5, DPY19L2, SSR3, FLRT3, XIRP2, ARL1, REEP5, FUS, NAB2, NES, CCNYL1, BCAP29, FAR2, PTPRG, RAMP1, SLC26A2, PHF14, ABHD12, MCUB, RFX8, CC2D2A, CARS1, ADH5, CCDC107, ANXA5, APEX2, TPI1, ENY2, TNFRSF11B, RPP30, IFI16, TXNDC15, TOP1MT, ZNF638, PDCD1LG2, SCRIB, TCP1, TRAK2, STK4, CORIN, BCL2L2, PIK3CA, NUP107, COX5B, RHCE, FGF1, TRIM7, GRN, RAPGEF2, GRIK2, TVP23C, NCEH1, FANCL, CROT, RASAL2, NRG1, TGFB3, LMBR1L, SSH1, PHLDB1, NDUFB6, DUSP6, ADAMTS5, PYROXD1, MOXD1, CDK5RAP3, AKR1B10, SPPL2A, PCDH9, PDLIM5, MPP4, OSTM1, AHNAK2, IL6ST, ZDHHC21, TRIM24, HS1BP3, KLF4, MARF1, IFITM1, CNOT6, GJA3, RIPOR2, ATP2B1, TECR, MALT1, SPIN1, DICER1, PXDN, JUN, MRNIP, GABRB1, P4HA1, VSIR, CITED2, P3H3, STT3B, RBBP4, PSG5, CDA, SDC1, CDK11B, ZMYM6, PDE4DIP, SIX4, SALL1, AASS, KRTAP5-8, TWF2, SEC62, CDK4, WASHC2C, ATRAID, CLDN1, FBXO24, NPC2, ABCC9, KANK2, EPB41L2, SDC4, BCKDHA, KBTBD8, BCAT1, SNTB1, ZNF429, HTR2B, PARVA, MTHFD2, ADAMTS1, LMOD1, BLVRB, PHF6, ATP8B1, SSRP1, MEIS1, SLC38A7, FLNB, MCFD2, PRAG1, SERPINE1, ECSCR, PRKAG2, NTM, NCK1, TAGLN, BMPR2, RNF6, FAABTP, FBN1, PCDH18, IFNAR1, SORT1, TMEM217, PBX2, TRAK1, MAEA, ETV1, NF1, EMC1, HEXB, ELMOD2, SNRPB, SMURF2, UBE2L6, ARSJ, SIGIRR, KRTAP2-3, CCN2, SRPX, P3H2, ARSK, DRAM1, CYTL1, RNF130, VPS35L, HSPD1, CCSAP, LMF2, CCL2, PKM, NEDD4L, LIMS2, PTPRQ, SGMS2, HLA-E, RANBP17, SECISBP2L, SLITRK5, NOMO3, SHFL, EMC7, P2RY11, FBXL17, SLC38A1, CSNK1G2, TGIF1, CALD1, RALGAPA2, BTBD3, KLF12, KCNJ2, OGT, NID2, SETDB2, RNF220, VAT1, CNST, KCNK2, GOLIM4, SOX9, ALG11, PGLS, H2AC6, SRSF10, TWIST2, GXYLT1, GAL3ST4, HS3ST3A1, PNRC1, AQR, GABBR1, FTSJ3, HLA-DPB1, BMPER, PIGS, COL4A1, ZNF74, FADS1, GCNT2, GADD45B, RPL10, TMEM52B, RRAS2, METTL13, YAP1, CCBE1, TP53INP1, SMAD1, COBLL1, DMAC2, CSPG4, BST1, TRIB3, PPP1R1C, MYO10, AKIRIN1, CHPF2, TMED9, CKAP4, CLN8, SDC2, SYNC, BCCIP, EIF5, KLHDC1, PALLD, HBEGF, RBM15B, ZNHIT6, ARMC8, LHFPL6, SPR, TNFAIP1, SSU72, NLRP1, TMPO, KIF5B, RCN2, NTF3, RBKS, DESI1, CDC42BPA, FAM162B, PAPPA, ATF3, TRIM55, TRMT2B, AADAT, MRS2, FNDC3B, HNRNPU, FABP4, TRHDE, MSI2, GTF2I, LRRFIP1, LNPK, SNAPC1, ZNF711, PSAP, DDR2, RCC2, SCN9A, PRICKLE1, NR3C2, SLC39A7, C1orf198, IDH1, BAX, MSRB3, ICAM1, CLTA, C1orf54, COL11A1, LMNA, SRI, FGF5, QRICH2, PYGL, DACH1, SERPINB7, PRPS1, GSG1, NDRG4, XPO6, HMBS, IFI35, LMO7, POLD4, KRTAP20-2, NDFIP2, COPZ2, CTSA, CCDC85B, RIPOR3, PHLDB2, DDA1, LSM2, FOXP1, TNFRSF10D, ARRDC4, PGK1, TCEANC2, GGCX, FBL, LGALS9C, CRIP2, PSMB8, PHTF2, GEM, SLC7A1, FAM20C, PEX16, ARPC4-TTLL3, TUBE1, COA6, HMGB1, LSM7, NSF, EIF3L, GALNT5, BIRC6, WFDC1, SLC9D1, GOLGA1, PMPCB, CSRP1, AHR, NOG, EIF4A1, SLC35E1, ASF1A, DAAM1, GOLGA8B, SLC35G2, FN1, GRPR, FOXRED2, SF3B1, STX12, PTMA, TOP1, TIMP2, PLPPR4, SPANXC, SLCO2B1, RC3H2, ADAMTS12, FTL, KCNE4, CXCL12, IL10RB, NPTX1, GLOD4, RBBP9, RUNX1, CALU, SETD6, ADH1B, TCAF1, ABCA1, CASP6, RNF144B, UTY, IRS1, ATP2A2, AGBL5, IFT20, NIPAL3, TIPARP, VAMP3, COXFA4L3, GPX8, DAP, CTNNAL1, MRPS15, TGFBR2, GATA6, IGFBP5, SRSF8, TMTC1, TPM1, SSX2IP, MYEF2, PC, ZNF274, PQBP1, ASCC3, TMEM130, CANX, LDLR, LOXL4, PTPRM, GFPT1, PEPD, POLR2L, PCDH7, SPP1, NOMO2, PIK3R4, ERCC1, TLN1, EPRS1, BRD8, WEE1, KCTD20, AFF4, PARP14, AFF1, TXNRD1, PBX1, METTL16, SNRPF, SC5D, TRAM1L1, SLC8A1, AUTS2, RAPH1, SGK3, SRP9, CS, SF3B3, NPRL3, KPNB1, SIX1, GPRC5A, H2AC7, IRF9, NMT2, PDHX, SEMA6A, TMEM237, MAP2K1, EDEM3, BORCS8, PXN, DHRS3, CCSER2, RGS4, PSG3, KHDRBS1, SELENOM, MAVS, CELSR3, FHL3, SLC39A10, KLHL7, RAB3B, SLC35B3, LAMTOR2, PNISR, SLC25A30, RHD, RUNX1T1, ADI1, MPC2, ENDOD1, MEI1, SERPINI1, PDE7A, MPHOSPH8, HMGN3, NEXN, PCYOX1, MAP1A, RGCC, FOXL1, NASP, TMEM68, MTDH, MATCAP1, SMIM13, SLC16A7, C8orf34, DARS1, OMP, TMEM39A, KRCC1, CDC50A, ARHGAP6, THBS1, SLC7A5, PEA15, NDNF, SRPX2, GNS, CAPN2, MYLK, GDF15, HSD17B11, LOC728392, ABAT, C1orf122, MARCHF6, SYNPO2, EEA1, KLF10, LPXN, MEST, TRIM14, EIF4G1, ANO4, SLIT2, PLK2, FAM3C, TXNRD2, IL20RB, RING1, CBS, NUP54, ZNF468, GALNT2, CREB3L1, SCN3A, GRAMD2B, NAP1L5, SINHCAF, DCTN1, TOMM6, MYOZ2, GAL, HACD1, CDKN1A, B4GALT4, CD109, DDX52, NTN4, GADD45A, ITGA2, HERC6, LUM, MCM7, CDK11A, MITF, PGM2L1, ANKRD13A, SRPRB, PMAIP1, RUVBL1, HMG20B, GAS6, PRSS23, ITGB1, PMEPA1, ADH1A, POLR2G, GALNS, SPHK1, VGLL3, TPP1, EIF2S2, IRAG1, TLCD5, ZNF839, KDELR2, BTG1, DDAH1, SMIM29, ARL2, CDK6, CAST, RNPS1, ARHGEF1, IDH3B, PCNX1, S100A10, ZWINT, NEDD9, OSMR, DLC1, AP1S2, SLC35F5, IMPDH2, MAPK12, SLC9A7, P3H4, LMBR1, TMEM106B, SLC35E3, FTH1, LRP12, POFUT2, AAMDC, RIMS1, PLCB4, HERPUD1, RPP25L, CPED1, TMEM35A, PPIB, ACAD11, OPN3, CRELD2, MFSD8, LRP11, LTBP1, RHOC, CLTB, TMEM51, PDIA6, SUSD1, CHRM2, MFGE8, RUNX2, HIF1A, FILIP1L, SLC39A13, CACNB3, HNRNPA3, FBXW8, MCM3, RCC1, FHL1, TWSG1, NCOA3, SNAI2, PPM1D, RGL2, NAP1L4, SCG5, TRIM45, CEBPG, ZFP36, STK32B, CLN5, SLC30A1, CCL7, KIR2DL5B, SLC20A2, U2AF2, PLEC, DDB1, SPANXD, ZNF608, ARID5B, PTGER4, CCDC80, ADGRL4, SKIC8, MCEE, UGCG, OXA1L, OSTC, EFNB2, ECHDC3, IL11, OS9, BMP4, PXDC1, SYNGR1, ZNF800, TANGO2, RAB3GAP2, JADE1, ZNF503, ZMIZ1, KAT6A, ARV1, RAP1GDS1, PPIH, DDIT4, CTDSP2, TP53I3, RIN1, TUSC3, ARFIP2, SDHA, GEMIN4, IFIT1, FYRD1, RBM28, TVP23B, GCA, NUCB2, NOP53, CASP3, STX10, ZKSCAN8, TAF10, RNASE4, COL8A1, CEP15, GFUS, TENT2, RAB30, SPCS3, FKBP7, OLR1, FBN2, EMP1, TMEM245, LMAN1, CABLES1, TMEM14A, PPP1R21, KDM2B, ITGA1, SUCO, FHIP2B, PTGER2, PABPC1L, CLSTN1, TWIST1, NFE2L3, DVL2, TRAM1, SPINT1, UTP11, DCBLD2, RTL8A, PDGFRL, PRRX2, EIF4B, DEMA1, ALAD, TXNDC5, SSR1, ELL2, CAP2, TMEM119, UBE2E3, PHYH, SMARCA4, ATP10D, NIBAN1, POGLUT1, KRT18, TNFRSF12A, NACC2, ALDH3B1, NF2, RCAN1, LEPROT, COL4A2, CTSC, HBD, PGM3, TMT1A, SLC25A32, TPBG, DIAPH3, IQCJ-SCHIP1, FAT4, RAB8B, ADAM23, SENP5, PALM2AKAP2, MATR3, PROS1, SELENOS, TERF2IP, FXR1, HEXA, ITGA7, EXD2, ZNF655, CPD, NCOA7, TTLL3, LAMC1, SETBP1, SLC22A4, UROD, EDN1, LGALS9B, XPC, RAET1L, TNNT3, ENPP1, HMGA2, HOXB4, FARSB, H3-3A, PRRX1, KCNMA1, LOC102723728, ARHGAP22, POP5, USP18, PALS1, HMBOX1, GPC2, CORO1C, ZC4H2, MAMDC2, GNG12, OST4, MEX3B, ATG14, NIPA1, DDX39B, FAM107B, DBF4, CYP2U1, SHMT1, TMED4, AMPD3, TPM2, FNBP1L, GNPDA1, GLUL, SRSF3, TAOK1, PTGS1, UAP1, ARL2BP, HACD3, CD59, USP53, OR51E2, IKZF2, FIBIN, ID2, SIRPA, LBHD1, FLT1, FLYWCH1, PIGC, LOXL1, NPR3, SDCBP, EXOSC7, SASH1, NUDT21, PRSS38, HDGF, RPUSD4, ERLEC1, C5orf15, PRKDC, UBR1, SLC38A4, ARF4, CARD16, MGARP, TPD52L1, CLN3, POSTN, COL1A2, COL1A1, WNT5B, SAMD11, ATG16L2, NEK6, FOSL2, MAT2A, RSL1D1, PTPN13, MME, TYMS, JUP, CYB5A, TNFRSF25, APOBEC3C, SIPA1L2, MBTPS2, SUB1, PHLDA2, NAV1, PARP9, MAN1A2, ITGBL1, EPHB2, ABL2, CCHCR1, PRICKLE4, PARD6G, HAS2, CKAP2, PAIP1, PSMA6, P4HB, VEGFB, UBR3, ZNF804A, MYL9, CXXC1, TRUB1, DDX6, IRF2BP2, AP2B1, SORD, LAS1L, ADH1C, GK, PIN4, CD274, POLDIP3, SBDS, CFLAR, SCHIP1, TOP2B, SLFN5, UTP14C, MAP3K7CL, SEMA3D, HLA-C, F3, CHST2, SRGN, FARS2, HSPA5, ZMYND8, APP, RASSF8, SLC25A4, FUBP1, BID, DLG3, SMARCD2, ZNF512, PHACTR2, RELN, SMARCE1, FBXW11, HYAL1, PLEKHA1, GNG2, GOLGA8A, CHMP7, PTGS2, ABHD14A-ACY1, RNASEH2C, MAGED4B, RHOT1, CLDN23, CTBP2, TRIM47, UBE2T, DGCR6, VCAN, TUBB, SAMD9, AKR1B15, ZFP36L2, SLC16A4, CLEC2B, RAD23B, DNAJB9, CYB561, TRIM16, RNF114, CDV3, PCOLCE, PPP1R9B, KLHL5, DKK1, NEGR1, PKIB, HOXB3, RRS1, DHFR, ATP6V1C1, ERGIC1, NOL6, ATP1B1, INMT, SLC50A1, FMN2, GALNT15, SLC20A1, KLHDC2, STYXL1, SPARC, MRTFB, ARMCX1, PTPN11, IQGAP1, NGF, ANGPT1, PLCD1, MLF1, PSG8, GFRA1, MRPL15, CD46, AURKA, SNCAIP, FBLN1, PROSER1, TMEM267, NXPE3, FMNL2, LIF, TMBIM1, LRCH2, CASP4, TNFSF18, KCTD4, PSMB9, NDUFA13, ACTG2, QSOX1, JTB, UBA7, LAYN, NID1, GET1, P3H1, PLAUR, PPP1R12B, GPR107, C1orf52, RND3, TTC13, B4GALT1, DPYSL3, C11orf52, RBMXL1, SLC37A4, DNAJB4, BDNF, AURKC, DYNC1H1, PTCRA, KPNA1, TARS1, PRSS12, CASP1, RPS28, ARHGAP29, SYTL2, KIR2DL5A, LMCD1, SQSTM1, MARCKSL1, TBC1D19, AQP10, LARP6, DNAJC15, TMEM47, SLC6A6, HNRNPDL, DUSP5, HLA-A, GLMP, ELK3, SHMT2, DPH3, PPP1R15B, SYF2, SH2D4A, TMED3, CDKN1C, H4C5, RAP1A, SOX12, ZNF106, VCAM1, MYDGF, CCNL2, UBE2Z, MMP19, SLC22A12, HAUS1, NT5C2, FAM177A1, PPM1B, HECW2, CPA4, DNAJA1, ECHDC2, NNMT, ELN, TFPI, MFSD6, COL5A1, HNRNPUL1, DORIP1, MB21D2, RAI14, SVEP1, PYCR1, ANPEP, CYB5B, ERP29, DENND5A, PRORP, GPR37, CCNI, LEF1, PTS, ULBP2, PAPOLA, ATF6, BCL9L, HEG1, TCF3, DNAH5, CEMIP, FADS2, NINL, BTN3A2, PLEKHA5, ZEB1, KRR1, ATP11B, SLC31A1, TBX3, NUMB, SNAP23, ACY1, MAP1B, JPT1, VKORC1L1, TMEM208, SHOC2, ALDH18A1, LPAR3, GTPBP8, MRPL9, IRAK1, PHLDA1, DMAP1, PPAN-P2RY11, SYAP1, CPT1A, EGR1, MOSPD1, IGFBP3, SGTB, FOXD1, PPFIA1, IRS2, FAHD1, ID3, SPSB1, YPEL2, ILF3, LRRN4CL, FGD4, MRPL33, PPP1R3C, CLCN7, BHLHE40, ULK3, H2BC21, TRIB2, PSAT1, PELO, TAF6, C14orf93, ATP8A2, IKBIP, TOB1, FAM174A, CYCS, ALPK2, CD81, TNFSF4, MYPN, DCTN4, EGR3, GPC6, CFAP251, HSPE1, RUVBL2, SLC35A3, SF1, SCRN1, PKD2, IL16, HAGH, CD55, SEC14L1, APBB2, SNTB2, RDH10, PDGFD, SLC30A5, TSPAN3, EEF2K, ASNS, THY1, SOD2, ERRFI1, FLVCR2, GPR176, SLC3A2, GLI3, C1R, LGALS3BP, ZNF791, HNRNPF, EPG5, LIFR, PGRMC2, LDB2, CHEK1, PAFAH1B1, CLGN, PAPSS2, FKBP10, C8orf44-SGK3, CHN1, FLOT1, TANC2, PRDX6, MGST3, NPM1, TBX5, PTGR1, LGMN, AMD1, PTGES3, BAMBI, AOPEP, HINT2, STXBP5, SEMA5A, TMEM45A, TXN, F2RL2, SET, LILRA2, SHC4, PABPC5, TOR1A, HNRNPD, CAVIN1, ODC1, NRXN3, PBLD, CEMIP2, ZBP1, MASP1, BAG1, ATP2B4, JDP2, FABP5, NECAP1, EIF3E, PON2, RBM24, TXNIP, SERPINB2, LY75-CD302, PLCB1, ANKRD34A, NETO1, AJUBA, SRGAP1, INA, THUMPD1, SPATA6, LOX, BLCAP, LYSMD3, REEP3, DDB2, GPCPD1, CLEC3B, HOXB6, NQO1, CCN1, AGER, CADM1, HSPA14, VAMP4, MARCKS, TUBB3, CAVIN3, C11orf98, MEIS2, RSU1, GLS, ACTA2, LDLRAD3, PLOD1, ITGAE, SMAD3, SH3PXD2A, SERINC3, BRI3, MLEC, DHX9, FRY, CFL2, MANSC1, TUFT1, SEPTIN9, CDC42EP3, GNL1, MYO5A, SF3B5, CALR, SPRYD7, HNRNPA1, KAT5, ID1, GUK1, TCF4, PAMR1, ID4, EYA4, PIK3C3, TMEM158, DLST, CCDC81, H2AC8, SLC14A1, DDX3Y, CERCAM, ZNF609, RGS5, ARL4A, LARP7, SRPK2, KDM1A, SOX4, LRRN3, IGFBP2, C2orf68, NUP98, FGF2, PREPL, IRX4, ALAS1, WARS1, TAPT1, PSG1, FMR1, RBFOX2, KATNAL1, DGCR6L, GM2A, BTN2A1, SELENOT, PGPEP1, RAD50

Column: 3659451.f2.xlsx-Sheet1-Significantly_altered_genes_SVM_weight_0_1
Caption: Table S2: gene lists and corresponding parameters in three analyses  Click here for additional data file
Genes (855): MAN1A2, LPAR3, SLC35A3, SLC9A7, NGF, PKD2, SINHCAF, ADAM23, GFRA1, ETHE1, FAM107B, MRTFB, FLYWCH1, INMT, LMAN1, AURKC, P4HA1, KLF12, IL10RB, TBC1D19, MYO5A, ZNF638, VCAM1, BMPER, COL5A1, RBMX, NALCN, C11orf52, ARSK, ADCY6, MITF, AASS, PMPCB, ZNF791, PTPRG, KYNU, SOD2, ANGPT1, TOR1A, UBR1, GRAMD2B, SMAD5, SCG5, NTM, NCEH1, RAB3GAP2, GNPDA1, KLF4, TPM1, PLPPR4, LRP12, NPC2, LAS1L, SLC38A4, SLC22A12, COL15A1, CXXC1, LIMS2, ACAD11, IRAG1, PHF14, CPLX2, PLCB4, SULF1, MAP4K4, AADAT, COMTD1, ID4, LMCD1, ZFAND5, GDF15, LYSMD3, PTPRQ, DDX39A, C2orf68, ITGA1, C8orf34, GRIK2, METTL2B, LGALS9B, SEMA5A, SEMA3D, PCNX1, DACH1, TCF3, MGARP, DHRS3, MTMR10, ATP8B1, RASAL2, PSMB9, ABCC9, KDM2B, H3C4, ARHGAP6, CCL7, NF1, CEMIP2, PDIA4, DNAJB9, GATA6, HS3ST3B1, KLF10, MYOCD, AOPEP, SRPX2, BTN3A2, SETBP1, GASK1B, PSMB8, WNT5B, PHC1, SPSB1, NOG, MSRB3, LMOD1, BAMBI, GAL, NR2F6, FAM174A, FAM162B, PSG8, OGFRL1, P3H4, COL11A1, SSR3, AARS1, PSPC1, OLR1, RCAN1, RGS5, MASP1, CSNK1G2, ATP2B4, NEGR1, NUP54, IQCJ-SCHIP1, PRAG1, SCD, CDA, TGOLN2, CLDN1, MAT2A, SLC50A1, RPP30, RHD, TMEM106B, CCND2, TRIM24, SERPINB7, PC, TLCD5, COL1A1, LILRA2, PTPN11, TRIB3, GPNMB, TMEM237, TTLL3, SIX1, STXBP5, SC5D, IGFBP5, RFX8, NMT2, TRIM7, CFLAR, ARMC8, SERPINB2, P2RX5, HSPA14, FMN2, RRS1, PLCD1, TENT2, ARL4A, LRRN3, ZNF839, GPRC5A, BTN2A1, SQSTM1, HLA-DPB1, ECHDC3, CASP1, PRKCB, PMAIP1, PCDH7, SLC16A7, PRICKLE1, RELN, IL12A, ADAMTS12, NUMB, EEA1, FBXW11, ARAF, AGER, GNL1, TMEM35A, NEDD4L, FN1, OXTR, DUSP1, SKIC8, TXNDC15, CORIN, SLC35G2, FMR1, SP140L, PLA2G15, KRTAP2-3, PBX2, TENM4, LTBP1, CASP4, ZNF74, MPHOSPH8, HTR2B, MCEE, PHGDH, LY75-CD302, DMAC2, HAS2, MLEC, IL7R, TPD52L1, F3, ZNF800, FAR2, NPR3, CTSC, SGMS2, SECISBP2L, NAV1, CAST, LDLRAD3, MAP3K7CL, PPFIA1, MATCAP1, PTPN13, KIT, SPCS3, PDE4DIP, ALDH3B1, IL11, TCEANC2, AFF4, PCDH18, GAS6, USP18, TRIB2, RAPGEF2, GOLGA1, MAP4, CCL2, CASP6, DLG3, SIRPA, SLFN5, TCF12, STC2, TUFT1, FHIP2B, TCAF1, NDNF, DNAH5, GRN, SMARCD2, MSI2, MEGF9, CCHCR1, ADAMTS5, FBXL17, PEPD, BCCIP, GCNT2, DDIT3, TPP1, SCN3A, TBX3, FSTL1, BTBD3, IL16, FBXO4, SYNPO2, TEAD2, NNMT, GJA3, KIR2DL5B, IFIT1, PPP1R12B, IDH1, DDX6, H2AC7, KBTBD8, CARD16, LEF1, GLIPR1, CRIM1, AAMDC, TRIM45, KIR2DL5A, PHYH, SOX9, GM2A, RIMS1, POLDIP3, CNST, IRS2, ECSCR, SRGN, EML2, AQP10, NRXN3, CLMP, VKORC1L1, NCOA7, NTN4, HOXB3, BST1, KRTAP20-2, PALS1, PSAT1, FLRT3, METTL13, CFAP251, CRY1, PVR, IRX4, TGM2, TUBE1, TMEM158, ID1, RBKS, SLC8A1, HOXB6, SLC16A4, SLIT2, DNAJC25, SRSF3, RANBP17, CNOT10, TMEM130, PHLDB2, CITED2, SSH1, CCBE1, OLFML2B, SMIM13, RIN1, SLC25A32, PPAN-P2RY11, CNN1, MRPL33, NR4A2, TRIM47, LRRN4CL, QRICH2, AGBL5, SRSF10, TMT1A, SIL1, GABBR1, KLHL7, FOXP1, KCTD4, RIPOR2, CLEC2B, FSTL3, AOX1, SLC35F5, SLITRK1, DAAM1, PAFAH1B1, GNS, EIF4B, LGALS9C, ATP10D, ATP8A2, AURKA, RNF170, MEST, PTGER4, CCNI, FYRD1, PTGS2, POFUT2, NABP1, OPN3, OGT, CD302, PGPEP1, EZH2, ASCC3, HECW2, PAPSS2, SNCAIP, DIAPH3, CLSTN1, UTP14C, TIPARP, ATP1B1, SLC25A30, SF3B3, ADGRL4, PABPC5, EPHB2, RPS28, FAM180A, NID2, TWIST2, NACC2, FBLN1, NR3C2, HMBOX1, ZNF655, P3H3, SUSD1, MEI1, NPRL3, TRIM14, CELSR3, FGD4, MTHFD2, KCNE4, SEMA3C, EFNB2, ARRDC4, DBF4, GALNT2, KLHL13, TAPT1, RNASE4, TRMT2B, AKR1B15, RBBP4, ZNF652, EGR3, PDE7A, GPC2, FMNL2, HBEGF, NFE2L3, SHMT1, SALL1, PSG3, NIPA1, DHFR, STXBP6, PLAUR, TMEM267, SLCO2B1, SLFN11, GGCX, ULK3, GALM, MAP1A, DICER1, DEMA1, HSPD1, PPP1R3C, ITGBL1, LUM, RCC1, MRS2, HEG1, PHLDA1, NF2, FOXL1, ASF1A, ECHDC2, ACO2, PBX1, FHL3, RALGAPA2, TGFB3, COPZ2, NEXN, MYOZ2, APEX2, IFNAR1, SPHK1, BTN3A3, TGIF1, ALG11, DIPK1A, LOXL2, SETD6, SLC39A10, HBD, LOXL4, TMEM68, HERC6, TMEM119, SPR, H2BC21, MAP3K20, UTY, RAMP1, PKP4, DPY19L2, DARS1, CEP15, SPANXD, ZNF608, MARCKS, SNRPA1, CEMIP, IGFBP3, AKR1B10, PHLDB1, ZNF468, SLC9D1, SLC20A2, CADM1, INA, COBLL1, DDIT4, DDX52, RBM28, GABRB1, SPP1, LSAMP, TNFRSF10C, XBP1, WNT5A, C14orf93, ZKSCAN8, SRRM3, DAB2, TMEM52B, UAP1, NOL6, RNF144B, KCNMA1, SHMT2, PSG5, LGR4, SOX12, PARP14, PELO, ZDHHC21, IKBIP, TMEM45A, NCOA3, FABP5, GRPR, ZFP36L2, STOM, PRSS12, MLF1, TRIM23, B4GALT4, PDGFD, HMGA2, ELN, FABP4, KRTAP1-5, PEX1, SLITRK5, PRSS38, MAP1B, LMBR1L, ZBP1, TRAM1L1, VGLL3, MCM3, CDK5RAP3, ATG16L2, HAGH, SERPINE1, NRG1, SHC4, PPARA, UVSSA, H2AC8, TXNIP, PAPPA, DORIP1, ITGA7, TNFSF18, NT5C2, SNAPC1, RBM24, EDN1, FKBP14, OSTM1, CCNYL1, SLC6A6, PIK3CA, LDLR, SLC7A5, CPED1, FLVCR2, KCNJ2, CC2D2A, MCM4, CCDC81, FAM3C, CAP2, SOX4, ZNF429, RBMXL1, LDB2, SDC1, ANXA3, NETO1, KLHDC1, TWIST1, SIGIRR, CLDN23, GAL3ST4, IGFBP2, ITGA2, ANPEP, BCKDHA, LIFR, RUNX2, PPP3R1, TAOK1, TUBB3, PPP1R15B, GLI3, ARL9, CHST2, JADE1, PGM2L1, IKZF2, CYP2U1, FGF1, CYTL1, CEBPG, CPT1A, MMP19, IFI16, KCTD20, PKIB, HSPE1, CABLES1, FBXO24, CBS, FLT1, VSIR, AP2B1, H4C5, RASSF8, CACNB3, SERPINI1, LGMN, HS1BP3, PLOD2, NDFIP2, POGLUT1, GLUL, TMPO, HS3ST3A1, MYPN, ALAS1, EXOSC7, PDCD1LG2, MME, ABAT, TNFRSF11B, GEMIN4, SLC26A6, FNBP1L, NXPE3, PSG1, MYO10, ADH1A, PPP1R1C, RPL10, EXD2, DCTN1, MPC2, SOX11, PRPS1, BDNF, NMRK1, COLGALT2, B3GNT2, GEM, SLC7A1, BHLHE40, QSOX1, MANSC1, ARHGAP29, EYA4, EEF2K, IFI35, RDH10, CRMP1, MEX3B, GCA, THBS1, RIPOR3, PNISR, RUNX1T1, OR51E2, TRUB1, SSX2IP, FARP1, TMEM47, PTBP3, MDK, RHCE, ADH1B, SRGAP1, APP, ZWINT, GLOD4, DESI1, EPG5, SUCO, SKAP2, AFF1, NIBAN1, IL20RB, ZNF711, TNFRSF25, VPS35L, XIRP2, SPATA6, GNG12, ACTA2, BIRC3, FRY, LIF, HYAL1, POSTN, NEDD9, COL4A1, GSG1, MFSD8, PCSK5, PHF6, FANCL, CDKN1C, MPP4, ALPK2, PDXDC1, LMBR1, KLF5, COL8A1, SRPK2, EGR1, P2RY11, COL3A1, MB21D2, IRF9, PRSS23, TMEM217, TPR, CD274, OMP, IL6, BIRC6, TNFRSF10D, HOXB4, TNNT3, SNTB1, CSNK1A1, DPH3, LOX, AHR, ERGIC1, ADH1C, SAMD9, ZNF609, GALNT15, SRSF8, PTBP2, SLC30A5, SCHIP1, RAD23B, RAB30, ARPC4-TTLL3, CYB561, SENP5, SLC37A4, SMAD1, BORCS8, GNG2, SIX4, ENPP1, FOXRED2, FARS2, CCDC80, CD55, PRKDC, NFAT5, OSMR, SPINT1, SH2D4A, PIK3R4, MAMDC2, PIN4, MALT1, ENDOD1, FIBIN, CLGN, MEIS2, ANKRD34A, SEC14L1, KRR1, DDX23, GK, COXFA4L3, F2RL2, ICAM1, ACTG2, FAM177A1, ZC4H2, ASNS, SMIM29, UBA7, HSPE1-MOB4, NR4A1, KRTAP5-8, SETDB2, VCAN, ALAD, TCF4, TTC3, MCM7, SPANXC, UGCG, ETV1, FGF2, PMEPA1, EXT2, GXYLT1, KHDRBS1, GET1, KCNK2, USP53, GPC6, MFSD6, AQR, NDRG4, ACADSB, MYEF2, YAP1, AQP11, P3H2, RAP1A, CALU, ATF3, PHACTR2, CLEC3B, YPEL2, AUTS2, TOP1MT, CCN2, TBXAS1
